Gene lists read by software from the paper's tables and supplementary files (Rummagene). Names were converted to human gene symbols, whatever the organism studied; row order is not kept.

Genes (230): A1BG, A2M, ACTG1, ADAMTS13, ADARB1, ADGRG4, ADIPOQ, AFM, AGPS, AGT, AHSG, AMBP, ANTKMT, APCS, APOA1, APOA2, APOA4, APOB, APOC1, APOC2, APOC3, APOC4, APOD, APOE, APOF, APOH, APOL1, APOM, ART4, ATP1A3, ATP5F1A, ATP6V1B2, ATP6V1E2, ATRN, AZGP1, BAZ2B, BBOX1, BCHE, BICRA, C1QA, C1QB, C1QC, C1R, C1RL, C1S, C2, C3, C4A, C4B, C4BPA, C4BPB, C5, C6, C7, C8A, C8B, C8G, C9, CA10, CALML5, CAMP, CAT, CCDC170, CCDC40, CD14, CD5L, CDH26, CETP, CFB, CFH, CFHR1, CFHR2, CFHR5, CFI, CFP, CHMP4A, CKB, CLTC, CLU, CNDP1, CNTN1, COL6A3, COLEC10, COLEC11, COMP, CP, CPB2, CPN1, CPN2, CRP, CRTAC1, DBH, DCD, DDX1, DNAH7, ECM1, EFEMP1, ENO2, F10, F11, F12, F13A1, F13B, F2, F5, F9, FBLN1, FCGBP, FCGR3A, FCN2, FCN3, FETUB, FGA, FGB, FGG, FIBCD1, FN1, FTL, GAPDH, GAS1, GC, GNAI1, GNB2, GPLD1, GPR179, GPX3, HABP2, HBB, HBD, HP, HPR, HPX, HRG, HSPA2, HSPG2, IGF2, IGFALS, IGFBP3, IGFN1, IGLL1, IGLL5, ITIH1, ITIH2, ITIH3, ITIH4, JCHAIN, KCTD12, KLKB1, KNG1, KRABD2, LACRT, LBP, LCAT, LCN1, LGALS3BP, LPA, LRG1, LRP1, LTF, LUM, LYZ, MASP1, MASP2, MBL2, MST1, MYOCD, NDUFB10, ORM1, ORM2, PCOLCE, PCYOX1, PGLYRP2, PIGR, PKM, PLG, PLTP, POLK, PON1, PON3, PRG4, PROC, PROS1, PROZ, PRR4, PTGDS, PZP, QSOX1, RBP4, REXO2, RUNX3, S100A7, S100A8, S100A9, SAA2, SAA4, SBSN, SELENOP, SEMA3G, SERPINA1, SERPINA10, SERPINA3, SERPINA4, SERPINA5, SERPINA6, SERPINA7, SERPINC1, SERPIND1, SERPINF1, SERPINF2, SERPING1, SHBG, SLC25A6, SMARCD1, SOD3, SYN1, TF, TFPI, TGFBI, TNS1, TRIM3, TTC21B, TTR, TUBA3E, UBA52, UBTD1, VTN, VWF, ZNF219, ZNF282, ZP2
Column: mmc1.xlsx-Protein_quant-Unnamed_2

Genes (70): A1BG, AGT, AHSG, AMBP, ANTKMT, APOA1, APOA2, APOB, APOD, APOF, APOH, APOL1, APOM, ATRN, AZGP1, BAZ2B, C1QA, C1RL, C2, C3, C4A, C4BPA, CD14, CD5L, CFH, CLU, COLEC10, COLEC11, F10, F13B, FCN2, FCN3, FN1, GC, GPLD1, HP, HPX, IGFBP3, ITIH1, ITIH2, ITIH3, ITIH4, KLKB1, KNG1, LBP, LCAT, LGALS3BP, LRG1, MASP1, MASP2, ORM1, ORM2, PIGR, PON1, RBP4, SELENOP, SERPINA1, SERPINA3, SERPINA7, SERPINC1, SERPIND1, SERPINF2, SERPING1, SOD3, TF, TRIM3, TTR, VTN, VWF, ZNF282
Column: mmc2.xlsx-APSvsControl-Gene_name

Genes (190): A1BG, A2M, ACTG1, ADAMTS13, ADGRG4, ADIPOQ, AFM, AGPS, AGT, AHSG, AMBP, APCS, APOA1, APOA2, APOA4, APOB, APOC1, APOC2, APOC3, APOC4, APOD, APOE, APOF, APOH, APOL1, APOM, ART4, ATP1A3, ATP5F1A, ATP6V1B2, ATRN, AZGP1, BCHE, C1QA, C1QB, C1QC, C1R, C1RL, C1S, C2, C3, C4A, C4B, C4BPA, C4BPB, C5, C6, C7, C8A, C8B, C8G, C9, CA10, CAMP, CAT, CCDC170, CCDC40, CD14, CD5L, CETP, CFB, CFH, CFHR1, CFHR2, CFHR5, CFI, CFP, CHMP4A, CKB, CLTC, CLU, CNDP1, CNTN1, COL6A3, COLEC10, COLEC11, COMP, CP, CPB2, CPN1, CPN2, CRP, CRTAC1, DBH, DCD, ECM1, EFEMP1, ENO2, F10, F11, F12, F13A1, F13B, F2, F5, F9, FBLN1, FCGBP, FCGR3A, FCN3, FETUB, FGA, FGB, FGG, FN1, GAPDH, GAS1, GC, GNAI1, GNB2, GPLD1, GPX3, HABP2, HBB, HBD, HP, HPR, HPX, HRG, HSPG2, IGFALS, IGFBP3, IGLL1, IGLL5, ITIH1, ITIH2, ITIH3, ITIH4, JCHAIN, KLKB1, KNG1, LACRT, LBP, LCAT, LCN1, LGALS3BP, LPA, LRG1, LTF, LYZ, MASP1, MASP2, MBL2, MST1, ORM1, ORM2, PCYOX1, PGLYRP2, PIGR, PKM, PLG, POLK, PON1, PRG4, PROC, PROS1, PRR4, PTGDS, PZP, QSOX1, RBP4, REXO2, S100A7, S100A9, SAA2, SAA4, SBSN, SELENOP, SERPINA1, SERPINA10, SERPINA3, SERPINA4, SERPINA5, SERPINA6, SERPINA7, SERPINC1, SERPIND1, SERPINF1, SERPINF2, SERPING1, SHBG, SLC25A6, SYN1, TF, TGFBI, TTR, TUBA3E, VTN, VWF, ZP2
Column: mmc3.xlsx-Protein_quant-Gene_name

Genes (48): A1BG, AGT, AHSG, AMBP, APOA1, APOA2, APOD, APOF, APOH, APOL1, APOM, ATRN, AZGP1, BAZ2B, C2, CD14, CD5L, CLU, F10, GC, GPLD1, HP, HPX, IGFBP3, ITIH1, ITIH2, ITIH3, ITIH4, KLKB1, KNG1, LCAT, LRG1, ORM1, ORM2, PON1, RBP4, SELENOP, SERPINA1, SERPINA3, SERPINA7, SERPINC1, SERPIND1, SERPINF2, SERPING1, SOD3, TF, TTR, VTN
Column: mmc4.xlsx-Up_GO2Protein-Gene_name

Genes (19): APOB, C1QA, C3, C4A, C4BPA, CFH, COLEC10, COLEC11, FCN2, FCN3, FN1, LBP, LGALS3BP, MASP1, MASP2, PIGR, TRIM3, VWF, ZNF282
Column: mmc4.xlsx-Down_GO2Protein-Gene_name

Genes (66): A1BG, AGT, AHSG, AMBP, APOA1, APOA2, APOB, APOD, APOF, APOH, APOL1, APOM, ATRN, AZGP1, C1QA, C2, C3, C4A, C4BPA, CD14, CD5L, CFH, CLU, COLEC10, COLEC11, F10, FCN2, FCN3, FN1, GC, GPLD1, HP, HPX, IGFBP3, ITIH1, ITIH2, ITIH3, ITIH4, KLKB1, KNG1, LBP, LCAT, LGALS3BP, LRG1, MASP1, MASP2, ORM1, ORM2, PIGR, PON1, RBP4, SELENOP, SERPINA1, SERPINA3, SERPINA7, SERPINC1, SERPIND1, SERPINF2, SERPING1, SOD3, TF, TRIM3, TTR, VTN, VWF, ZNF282
Column: mmc4.xlsx-all_GO2Protein-Gene_name

Genes (7): APOA1, APOA2, APOL1, CD14, IGFBP3, SERPINA7, TTR
Column: mmc5.xlsx-Up_Pathway2Protein-Gene_name

Genes (12): C1QA, C3, C4A, C4BPA, CFH, COLEC11, F13B, FN1, LBP, MASP1, MASP2, VWF
Column: mmc5.xlsx-Down_Pathway2Protein-Gene_name

Genes (17): APOA1, APOB, APOL1, C1QA, C2, C3, C4A, C4BPA, CD14, FN1, IGFBP3, LBP, SERPINA7, SERPING1, TTR, VTN, VWF
Column: mmc5.xlsx-all_Pathway2Protein-Gene_name

Genes (25): AGT, AHSG, AMBP, APOD, APOM, C2, CD14, HPX, ITIH1, ITIH2, ITIH3, ITIH4, KNG1, LRG1, ORM1, ORM2, RBP4, SERPINA1, SERPINA3, SERPINA7, SERPINC1, SERPIND1, SERPINF2, SERPING1, VTN
Column: mmc6.xlsx-Up_Domain2Protein-Gene_name

Genes (11): C3, C4A, C4BPA, CFH, COLEC10, COLEC11, F13B, FCN2, FCN3, MASP1, MASP2
Column: mmc6.xlsx-Down_Domain2Protein-Gene_name

Genes (44): AGT, AHSG, AMBP, APOD, APOH, APOM, ATRN, BAZ2B, C1RL, C2, C3, C4A, C4BPA, CD14, CD5L, CFH, COLEC10, COLEC11, F13B, HP, HPX, ITIH1, ITIH2, ITIH3, ITIH4, KNG1, LGALS3BP, LRG1, MASP1, MASP2, ORM1, ORM2, PON1, RBP4, SERPINA1, SERPINA3, SERPINA7, SERPINC1, SERPIND1, SERPINF2, SERPING1, TRIM3, VTN, VWF
Column: mmc6.xlsx-all_Domain2Protein-Gene_name

Genes (20): APOA1, APOA2, APOL1, ATRN, BAZ2B, GC, HP, HPX, IGFBP3, ITIH3, ORM1, ORM2, SERPINA1, SERPINA3, SERPINA7, SERPINC1, SERPIND1, SERPING1, SOD3, TF
Column: mmc7.xls-Sheet1-Gene_name

Paper: PMC11035995
